Paper: PMC11396333
Gene lists read by software from the paper's tables and supplementary files (Rummagene). Names were converted to human gene symbols, whatever the organism studied; row order is not kept.

Column: materials-17-04272.nxml-Table_2-Specimen_Number
Genes (6): PLAC8, RPS5, C12orf57, RPS15, C5, RPS20
